Paper: PMC8379072
Gene lists read by software from the paper's tables and supplementary files (Rummagene). Names were converted to human gene symbols, whatever the organism studied; row order is not kept.

Column: 41385_2021_418_MOESM2_ESM.xls-Supp_Table_2_Tissue_DEGs-Supplemental_Table_2_DEGs_with_corresponding_RPKM_expression_values_for_each_samples_in_both_gut_sections
Caption: In this study, a total of **1**  Supplementary Table1
Genes (220): A1CF, ABCB11, ABHD17C, ABHD5, ABL2, ABTB1, ACSF2, ACSM5, ADA2, ADAMDEC1, ADAMTS17, AFF2, AFF3, AGPAT4, AHCYL2, AIFM3, ANKDD1B, AOAH, APLNR, APOC1, APOL2, AQP11, AQP8, ASPG, BACH2, BAG3, BANK1, BARX2, BASP1, BLK, C11orf86, C1QC, C1R, C1orf116, CA1, CA5B, CALCRL, CALHM6, CCL5, CCR1, CD160, CD180, CD200R1, CD22, CD27, CD274, CD28, CD40, CD52, CD53, CD5L, CD72, CD83, CD8A, CETP, CGB8, CHI3L1, CHP2, CIDEB, CKM, CLEC7A, CMPK2, CPVL, CR1, CR2, CSF1R, CST7, CTSC, CTSW, CXCL10, CXCL11, CXCL13, CXCL8, CXCL9, CXCR5, CXCR6, CYBB, CYFIP2, CYP4F11, DCK, DSE, EAF2, EBF3, EDN3, EEPD1, ELMO1, ENPP7, EVPL, FAM162A, FCAMR, FCGR3A, FDCSP, FOSL2, FPR1, GCSAM, GGCT, GJB3, GPAM, GPNMB, GPR155, GRAP, GTF2IRD1, GUCA2A, GUCA2B, HK3, HMGCS2, HR, ICOS, IDO1, IFIT2, IGSF6, IKZF1, IL10RA, IL16, IL21R, IRAG2, IRF4, JAK3, JUN, KLRD1, KRT7, LAPTM5, LCP1, LCP2, LCT, LILRA3, LILRA4, LINGO4, LIPA, LPCAT1, LSMEM1, LYZ, MACIR, MIA, MIER3, MILR1, MMP9, MNDA, MS4A1, MYBL1, NCF1, NCKAP1L, NCOR2, NLRP3, NOS2, NOTCH4, NR3C2, NRARP, NSUN6, PADI2, PAQR7, PCED1B, PCSK9, PFKFB3, PHLPP2, PI3, PLA2G2A, PLA2G2F, PLAAT4, PLAU, PLCB2, PLEK, PLEKHA2, POU2AF1, PRAP1, PRF1, PRKCZ, RAC2, RASAL1, RFTN1, RHOH, RHOU, RNF152, RNF223, RUBCNL, SASH3, SCD, SCN1B, SELENOI, SELL, SERPINA3, SERPINE1, SETD4, SFN, SGK1, SH2B2, SH2D1A, SH3BP5, SIGLEC1, SLAMF7, SLAMF8, SLC14A2, SLC28A2, SLC2A8, SLC40A1, SLC9A7, SOAT2, SOWAHB, SP140, SRXN1, STAP1, STING1, STK17A, SYT5, TAAR1, TAGAP, TBC1D10C, TCF7, TFEC, THRSP, TLR2, TLR8, TMIGD1, TRIM29, VMO1, WARS1, WAS, WDFY4, ZC3H12C, ZNF165

Column: 41385_2021_418_MOESM2_ESM.xls-Supp_Table_2_Tissue_DEGs-Unnamed_1
Caption: In this study, a total of **1**  Supplementary Table1
Genes (212): A1CF, ABHD17C, ABHD5, ABL2, ABTB1, ACSF2, ACSM5, ADA2, ADAMDEC1, ADAMTS17, AFF2, AFF3, AGPAT4, AHCYL2, AIFM3, ANKDD1B, AOAH, APLNR, APOC1, APOL2, AQP11, AQP8, ASPG, BACH2, BAG3, BANK1, BARX2, BASP1, BLK, C11orf86, C1QC, C1R, C1orf116, CA1, CA5B, CALCRL, CALHM6, CCR1, CD160, CD180, CD200R1, CD22, CD27, CD274, CD28, CD40, CD52, CD53, CD5L, CD72, CD83, CD8A, CETP, CGB8, CHI3L1, CHP2, CIDEB, CKM, CLEC7A, CMPK2, CPVL, CR1, CR2, CSF1R, CST7, CTSC, CTSW, CXCL10, CXCL11, CXCL13, CXCL9, CXCR5, CXCR6, CYBB, CYFIP2, CYP4F11, DCK, DSE, EAF2, EBF3, EDN3, EEPD1, ELMO1, ENPP7, EVPL, FAM162A, FCAMR, FCGR3A, FDCSP, FOSL2, FPR1, GCSAM, GGCT, GJB3, GPAM, GPNMB, GPR155, GRAP, GTF2IRD1, GUCA2A, GUCA2B, HK3, HMGCS2, HR, ICOS, IDO1, IFIT2, IGSF6, IKZF1, IL10RA, IL16, IL21R, IRAG2, IRF4, JAK3, JUN, KLRD1, KRT7, LAPTM5, LCP1, LCP2, LCT, LINGO4, LIPA, LPCAT1, LSMEM1, LYZ, MACIR, MIA, MIER3, MILR1, MMP9, MNDA, MS4A1, MYBL1, NCF1, NCKAP1L, NLRP3, NOS2, NR3C2, NRARP, NSUN6, PADI2, PAQR7, PCSK9, PFKFB3, PHLPP2, PI3, PLA2G2A, PLA2G2F, PLAAT4, PLAU, PLCB2, PLEK, PLEKHA2, POU2AF1, PRAP1, PRF1, PRKCZ, RAC2, RASAL1, RFTN1, RHOH, RHOU, RNF152, RNF223, RUBCNL, SASH3, SCD, SCN1B, SELENOI, SELL, SEPTIN6, SERPINA3, SERPINE1, SETD4, SFN, SGK1, SH2B2, SH2D1A, SH3BP5, SIGLEC1, SLAMF7, SLAMF8, SLC14A2, SLC28A2, SLC2A8, SLC40A1, SLC9A7, SOAT2, SP140, SRXN1, STAP1, STING1, STK17A, SYT5, TAAR1, TAGAP, TBC1D10C, TCF7, TFEC, THRSP, TLR2, TLR8, TMIGD1, TRIM29, VMO1, WARS1, WAS, WDFY4, ZC3H12C, ZNF165
